Gene lists read by software from the paper's tables and supplementary files (Rummagene). Names were converted to human gene symbols, whatever the organism studied; row order is not kept.

Genes (10): CNR1 CNR2 FSHR GPR132 GPR151 GPR55 HRH4 PRLHR PTGER2 RXFP3
Column: v1.xml-Table_2-GPCR

Paper: PMC8385540
